Paper: PMC8990972
Source: Rummagene, which extracts columns of genes from supplementary tables. Genes are given as human symbols even where the study used another organism, and not in the table's order.

Column: fnins-16-816174.nxml--Antibody
Caption: horse serum. The slides were treated overnight with primary antibodies at 4°C (refer to **Table 2**)  List of primary antibodies used for the immunofluorescence assaySOX2TUJ1MAP2TBR1FOXG1PROX1B-amyloid
Genes (5): MAP2, SOX2, FOXG1, TBR1, PROX1
